Gene lists read by software from the paper's tables and supplementary files (Rummagene). Names were converted to human gene symbols, whatever the organism studied; row order is not kept.

Genes (15): SLC2A2, NKX2-2, KCNJ11, NEUROD1, GATA4, ABCC8, GATA6, FOXP3, HNF1B, NEUROG3, SLC19A2, ZFP57, PTF1A, PDX1, INS
Column: v1.xml-Table_1-Gene

Paper: PMC5928785
